Gene lists read by software from the paper's tables and supplementary files (Rummagene). Names were converted to human gene symbols, whatever the organism studied; row order is not kept.

Genes (2494): A2M, A2ML1, AAK1, AASDHPPT, ABCA1, ABCA5, ABCA6, ABCB9, ABCD2, ABHD10, ABHD13, ABHD14A, ABHD16A, ABHD18, ABR, ABRAXAS2, ACAD10, ACADSB, ACKR1, ACKR4, ACOT6, ACP1, ACP2, ACP7, ACRBP, ACTG1, ACTR10, ACTR3, ACVRL1, ACY1, ADAM20, ADAM32, ADAMTSL3, ADAR, ADAT3, ADCY9, ADGRV1, ADH5, ADIPOR1, ADIRF, ADM5, ADO, ADPRM, ADRA1B, ADRA1D, AFF1, AFF3, AFG2B, AGAP6, AGAP9, AGPAT5, AGTPBP1, AGTRAP, AHCTF1, AHDC1, AIF1, AIMP1, AKAIN1, AKAP13, AKAP19, AKAP9, AKR1C3, AKR7L, AKT1S1, AKT2, AKTIP, ALCAM, ALDOA, ALPL, ALX3, AMD1, AMER1, AMIGO1, AMN1, AMT, AMZ1, ANAPC16, ANAPC7, ANGEL2, ANK3, ANKDD1A, ANKFY1, ANKHD1-EIF4EBP3, ANKMY2, ANKRD13B, ANKRD18A, ANKRD23, ANKRD34B, ANKRD36B, ANKRD36C, ANKRD39, ANKRD49, ANKRD52, ANKRD61, ANKRD62, ANKS1B, ANKS3, ANKS4B, ANKZF1, ANXA7, AOPEP, AP1AR, AP1G2, AP2A1, AP3B2, AP3M1, AP3S2, AP4M1, AP5Z1, APBB1, APBB2, APEX2, API5, APOBR, APOD, APOL6, APOLD1, AQP1, AQP4, ARAP1, ARF6, ARFIP2, ARHGAP12, ARHGAP17, ARHGAP19, ARHGAP20, ARHGAP39, ARHGEF11, ARHGEF12, ARHGEF15, ARID1A, ARID2, ARID3A, ARID5A, ARIH1, ARIH2, ARK2N, ARL15, ARL17A, ARL17B, ARL2, ARL4A, ARL6IP4, ARL6IP5, ARL8B, ARLN, ARMC10, ARMC3, ARMC8, ARMCX1, ARNT, ARPC3, ARPC5, ARPIN-AP3S2, ARRDC1, ARRDC4, ASB13, ASB6, ASB8, ASCL2, ASIC3, ASNSD1, ASPNAT, ASPRV1, ASPSCR1, ASTN2, ASXL1, ASXL2, ATAD1, ATAD3B, ATAD5, ATE1, ATG12, ATG13, ATG16L2, ATG2A, ATG3, ATG4B, ATG7, ATG9B, ATL1, ATL3, ATMIN, ATN1, ATOH8, ATP13A2, ATP1A1, ATP23, ATP5F1A, ATP5MC3, ATP5MF, ATP5MK, ATP5PB, ATP5PD, ATP5PF, ATP5PO, ATP6V0B, ATP6V0E2, ATP6V1B2, ATP6V1C1, ATP6V1C2, ATP6V1E1, ATP6V1G1, ATP6V1G2, ATP8B2, ATP9B, ATR, ATXN2, ATXN2L, AURKAIP1, AZGP1, B2M, B3GALT4, B3GLCT, B3GNT5, B3GNT8, B4GAT1, BAG4, BAG5, BAHD1, BANK1, BASP1, BBIP1, BBS10, BCAS3, BCLAF3, BCO1, BCR, BDH2, BDP1, BEGAIN, BEND4, BEND6, BEST1, BET1L, BEX1, BEX2, BEX3, BICD2, BLID, BLOC1S3, BLOC1S6, BMERB1, BMI1, BMP8A, BMP8B, BMS1, BNIP3, BOD1, BOK, BOLA1, BOLA3, BORCS6, BPGM, BRD10, BRD4, BRF1, BRK1, BRSK2, BRWD1, BTBD17, BTBD18, BTBD8, BUD13, C11orf65, C15orf40, C15orf62, C16orf86, C17orf67, C19orf47, C1QTNF4, C1S, C1orf116, C21orf140, C22orf39, C2CD3, C2CD4C, C2orf72, C2orf92, C6orf47, C6orf89, C8orf88, C9orf78, CA13, CA5B, CAB39, CABIN1, CACNA1A, CACNA1B, CACNA1D, CACNB3, CACNB4, CALCOCO2, CALM1, CALM2, CAMTA1, CAND1, CANT1, CAPN2, CAPRIN1, CAPS2, CAPZA2, CARF, CARM1, CASD1, CASP3, CASP9, CATSPER2, CATSPERE, CATSPERH, CAVIN4, CBFA2T3, CBR1, CC2D1A, CC2D1B, CCDC120, CCDC126, CCDC138, CCDC14, CCDC141, CCDC148, CCDC149, CCDC154, CCDC17, CCDC175, CCDC190, CCDC57, CCDC66, CCDC71L, CCDC81, CCDC85B, CCDC85C, CCDC92, CCDC9B, CCM2, CCNDBP1, CCT5, CCT8, CCZ1B, CD14, CD2BP2, CD300LF, CD320, CD47, CD55, CD63, CDC123, CDC20, CDC40, CDC42EP4, CDC50A, CDCA3, CDK10, CDK12, CDK15, CDK5R2, CDKN2AIP, CDO1, CEBPD, CEBPG, CELSR2, CENATAC, CENPC, CENPX, CEP112, CEP135, CEP162, CEP19, CEP20, CEP290, CEP350, CEP44, CEP57, CEP95, CEP97, CES3, CFAP298, CFAP54, CFAP70, CFDP1, CFI, CGN, CHAD, CHD1, CHD2, CHD9, CHI3L1, CHIC1, CHID1, CHMP1B, CHMP6, CHP1, CHST1, CHST10, CHST2, CIAO2B, CIB1, CIITA, CIMAP1B, CIMIP6, CIP2A, CIRSR, CISD2, CIZ1, CKS1B, CLCN3, CLCNKB, CLDN15, CLDN19, CLDN34, CLIC4, CLIP1, CLN3, CLPX, CLVS1, CLVS2, CMC2, CMKLR1, CMPK1, CMTM4, CNGA1, CNGA3, CNGB3, CNKSR2, CNNM2, CNOT10, CNOT7, CNOT9, CNPY1, CNST, CNTN6, CNTNAP4, COA3, COA7, COL11A2, COL24A1, COL27A1, COL28A1, COL6A1, COL6A6, COLEC10, COPB1, COPB2, COPRS, COPS2, COPS3, COPS4, COPS5, COPS9, COQ3, CORO6, COX17, COX19, COX4I1, COX5B, COX6A1, COX6B1, COX6C, COX7A2, COX7A2L, COX7B, COX7C, COX8A, CPAP, CPLANE1, CPSF2, CPSF4L, CPTP, CRACDL, CRB1, CRBN, CREBRF, CREG2, CRK, CRTAP, CRTC1, CRTC3, CRYZL1, CSAD, CSE1L, CSGALNACT2, CSK, CSNK1D, CSNK1G3, CTC1, CTDSPL2, CTSO, CTXN1, CUL4B, CUL5, CUX1, CWC15, CWC22, CXCL16, CXCL5, CXCR6, CXXC5, CYB561D1, CYB5R1, CYBC1, CYC1, CYCS, CYP2F1, CYP2J2, CYP2R1, CYP2U1, CYP4F3, CYSLTR1, CYYR1, CZIB, DBNDD2, DCAF1, DCAF13, DCAF6, DCDC2B, DCHS2, DCST2, DCTD, DCTN1, DCUN1D2, DDAH2, DDOST, DDX19A, DDX23, DDX39B, DDX42, DDX47, DDX51, DEAF1, DEDD2, DENND11, DENND2B, DENND4A, DENND5A, DENND5B, DEXI, DGAT1, DGKE, DHFR2, DHX57, DHX9, DIP2C, DIPK1A, DIPK2A, DIPK2B, DISP2, DLAT, DLC1, DLEU7, DMAC1, DMKN, DMTF1, DMWD, DNAAF11, DNAAF5, DNAAF8, DNAH12, DNAI3, DNAJB9, DNAJC13, DNAJC19, DNAJC21, DNAJC24, DNAJC30, DNAL1, DNALI1, DNLZ, DNMT1, DNPH1, DOCK1, DONSON, DORIP1, DOT1L, DPP10, DPP3, DPP4, DPY19L1, DPY19L4, DPYD, DRAM2, DRC3, DRG1, DSCAM, DSN1, DSTN, DTX1, DTX3L, DUOX1, DUSP8, DYNLT3, DYRK1A, DZIP1, DZIP1L, DZIP3, E4F1, EAPP, EBF1, EBLN2, EBNA1BP2, ECD, ECE2, ECI2, ECPAS, EDC3, EEF1A1, EEF1AKMT2, EEF1AKMT3, EEF1B2, EEF1E1, EEF1G, EFCAB12, EFCAB7, EFNA1, EFNA4, EGFL7, EGLN2, EHMT1, EID1, EIF1AX, EIF2S2, EIF3G, EIF3K, EIF3M, EIF4A2, EIF4E3, EIF4EBP2, EIF5A, EIF5B, EIF6, ELK4, ELP2, ELP5, EMC4, EMC8, EMCN, EME2, EML5, EMSY, EMX2, EN2, ENGASE, ENOPH1, ENTPD1, ENTPD7, ENTREP3, EP400, EPB41L5, EPHA2, EPM2AIP1, EPS8, ERCC5, ERCC6L, ERICH1, ERICH3, ERLN, ERN1, ERV3-1, ERVFRD-1, ERVH48-1, ERVV-1, ERVW-1, ETAA1, ETF1, ETFA, EVA1C, EVL, EXO5, EXOC2, EXOG, EXOSC4, EYA3, FAABTP, FABP7, FAM111A, FAM120AOS, FAM131A, FAM161A, FAM162A, FAM168B, FAM169A, FAM171B, FAM180B, FAM193A, FAM199X, FAM219A, FAM222B, FAM229A, FAM43B, FAN1, FANCA, FARSA, FASTKD5, FAU, FBH1, FBN1, FBRS, FBXL5, FBXO11, FBXO17, FBXO34, FBXO48, FBXW10B, FBXW12, FCGR3A, FCGR3B, FCHO2, FEM1B, FEN1, FER, FER1L5, FERMT3, FES, FEZ2, FGF13, FGF17, FHIP2B, FIS1, FITM2, FKBP2, FLII, FLRT3, FLYWCH2, FMC1-LUC7L2, FMN1, FMN2, FMNL1, FNBP1, FNBP4, FNDC10, FNDC9, FNIP1, FNTA, FOLR2, FOXK1, FRAT2, FREM1, FRMD5, FRS2, FSCN2, FSIP2, FSTL1, FUT2, FZD5, G3BP2, GABARAPL1, GABPA, GABRA6, GAD1, GALK2, GALNS, GALNT13, GALNT9, GAP43, GAPVD1, GARIN1A, GARIN6, GATAD1, GBF1, GCC1, GCOM1, GDPD5, GEM, GEMIN4, GET1, GET3, GET4, GFM1, GFOD1, GFOD2, GGPS1, GHITM, GIMAP1, GIMAP8, GINS2, GIT2, GJC2, GK, GLI4, GLIPR1L2, GLO1, GLOD4, GLRX5, GM2A, GMFB, GMPS, GNAI1, GNB2, GNG12, GNG7, GNL1, GNPDA2, GNRH1, GOLGA2, GOLGA6L7, GOLGB1, GOLM2, GOLPH3, GOLPH3L, GOLT1A, GPATCH2, GPATCH3, GPATCH4, GPC5, GPHA2, GPR132, GPR135, GPR137, GPR158, GPR180, GPR27, GPR37L1, GPR52, GPR82, GPR88, GPRASP2, GPRC5C, GPSM1, GPSM3, GPX4, GRAMD1C, GRAMD2B, GREB1, GRIK5, GRIN1, GRIN3A, GRINA, GRIP1, GRSF1, GRTP1, GSPT2, GSTK1, GSTM4, GTF2A1, GTF2B, GTF2E1, GTF3C2, GUF1, GYPE, H1-6, H2AX, H2AZ1, H2BC12, H2BC15, H3-3A, HAPSTR1, HARBI1, HARS1, HAUS3, HAUS6, HAX1, HBA1, HCLS1, HDAC3, HDGFL2, HECTD2, HECTD4, HELQ, HELZ, HEXA, HEXD, HFM1, HIBCH, HIC2, HIGD1A, HILPDA, HINT1, HK1, HLA-DPB1, HLCS, HMGB1, HNRNPA1L2, HNRNPA3, HNRNPD, HNRNPF, HNRNPH1, HNRNPH2, HNRNPUL2, HPS6, HPSE2, HRH1, HRNR, HS2ST1, HS3ST5, HS6ST2, HSBP1, HSBP1L1, HSD11B2, HSPA13, HSPBAP1, HTR4, HTT, HYCC2, HYI, HYLS1, HYOU1, HYPK, IARS1, ICA1L, ICE1, ICE2, IFI27, IFI27L1, IFI6, IFNAR1, IFNAR2-IL10RB, IFNLR1, IFNW1, IFT122, IGLON5, IGSF11, IGSF6, IHO1, IL17D, IL17RA, IL18BP, IL1RAPL2, IL6R, IL6ST, ILF2, ILF3, IMP4, INF2, ING2, INO80E, INPP5D, INTS1, INTS11, INTS3, INTS5, INTS8, INVS, IPO7, IQCJ, IQCN, IQSEC2, IQUB, IRAK1BP1, IRF1, IRF2BP1, IRF9, ISCA1, ISCU, ISG20L2, ITFG1, ITGA10, ITGA2, ITGB1, ITGB2, ITM2B, ITPKB, ITPR1, ITPRIP, ITPRIPL1, JAKMIP2, JAM3, JAML, JMJD1C, JMJD8, JPT2, JRKL, JTB, KANSL1L, KAT2A, KAT5, KATNBL1, KCNAB3, KCNIP1, KCNK3, KCTD16, KCTD18, KCTD3, KCTD8, KDM2A, KDM4B, KDM6B, KIAA0040, KIAA0232, KIAA0753, KIAA1143, KIAA1586, KIAA1958, KIAA2012, KICS2, KIDINS220, KIF13B, KIF24, KIF26B, KIF4B, KIF5B, KIF5C, KIF6, KIN, KLC2, KLHL1, KLHL11, KLHL2, KLHL25, KLHL28, KLHL3, KLHL33, KLHL34, KLHL7, KLHL8, KLRC2, KLRD1, KMT2A, KMT2B, KMT2D, KMT5A, KNCN, KNDC1, KRABD4, KRAS, KRR1, KRTAP5-2, KSR1, LACTB2, LAMB3, LAMTOR2, LARP4B, LARP7, LBX2, LCN8, LCORL, LDB2, LDHAL6B, LDLRAD3, LEMD3, LENG8, LEPROT, LGALSL, LGR4, LHX4, LIMS1, LIN54, LINC02798, LIPJ, LLPH, LMNB2, LMTK1, LMTK3, LOC122539214, LOC124900286, LOC124904411, LONRF1, LOXL4, LPCAT3, LPL, LRBA, LRCH2, LRCH3, LRFN1, LRIG2, LRP1, LRP11, LRRC25, LRRC37A, LRRC37B, LRRC3B, LRRC58, LRRC70, LRRC73, LRRC75A, LRRC8D, LRRK2, LRRN1, LRSAM1, LSM10, LSM3, LTAP1, LTN1, LTO1, LURAP1, LYNX1, LYPD6, LYSMD2, LZIC, LZTFL1, MAB21L3, MACC1, MACIR, MACO1, MAFG, MAGEF1, MAGEH1, MAK, MAMDC4, MAML1, MAML3, MAN1A1, MAN1A2, MAN2C1, MANEA, MANEAL, MANSC4, MAP3K19, MAPK12, MAPK13, MAPK15, MAPK7, MAPK8IP3, MAPT, MARCHF6, MARF1, MAST1, MAU2, MB21D2, MBD6, MBIP, MBOAT1, MBOAT7, MC1R, MCM3AP, MCM8, MCPH1, MCRIP1, MDM4, MEA1, MED13, MED14, MED15, MED18, MED30, MED6, MED7, MED8, METTL17, METTL9, MEX3C, MEX3D, MFSD2B, MGAT4C, MGMT, MIA, MICAL1, MICAL3, MICOS13, MICU2, MIDEAS, MIDN, MIEF2, MIER1, MIER3, MIGA1, MINAR1, MINDY3, MIS18A, MKKS, MLLT1, MLLT11, MLXIP, MMADHC, MMS19, MMUT, MNDA, MNMIP1, MOAP1, MOB3A, MOB4, MOBP, MORC4, MORF4L1, MPC2, MPEG1, MPI, MPP3, MREG, MRFAP1L1, MRFAP1L2, MRGPRF, MRGPRX3, MRNIP, MROH1, MROH7, MRPL10, MRPL11, MRPL12, MRPL16, MRPL23, MRPL24, MRPL35, MRPL38, MRPL42, MRPL44, MRPL50, MRPL51, MRPL52, MRPL54, MRPL55, MRPL58, MRPS12, MRPS17, MRPS23, MRPS26, MRPS28, MRPS6, MRPS7, MRTFB, MSANTD1, MSL1, MSL2, MSS51, MST1, MT1M, MTCH1, MTCL2, MTCL3, MTDH, MTERF3, MTF1, MTF2, MTG1, MTHFR, MTMR6, MTURN, MTUS2, MTX2, MTX3, MUC1, MUC12, MYD88, MYG1, MYL12B, MYO15B, MYO5A, MYO6, MYOZ1, MYPOP, MYRIP, MZT2B, N4BP2L1, N4BP2L2, NAA16, NAA50, NAA60, NAB2, NABP2, NACA, NAE1, NAF1, NAIF1, NAP1L1, NAP1L2, NAP1L3, NAP1L4, NAP1L5, NAPG, NAT10, NAV1, NAV2, NAXD, NAXE, NBEAL2, NCBP1, NCF1, NCKIPSD, NCOA2, NCOA6, NCOR1, NCOR2, NCR3LG1, NDOR1, NDST2, NDUFA11, NDUFA12, NDUFA2, NDUFA5, NDUFA6, NDUFA8, NDUFA9, NDUFAF4, NDUFB1, NDUFB10, NDUFB11, NDUFB5, NDUFB6, NDUFB9, NDUFC2, NDUFS4, NDUFS6, NDUFV2, NECTIN3, NEDD8, NEGR1, NEK7, NEK8, NEK9, NELFA, NEMF, NET1, NEUROD2, NFASC, NFIC, NFKBIL1, NFXL1, NFYB, NHP2, NHSL2, NICOL1, NIFK, NKAIN2, NKAPD1, NKPD1, NMB, NME9, NNMT, NOL4L, NOL6, NOL8, NOLC1, NOTCH4, NOVA2, NPAT, NPEPPS, NPHP4, NPIPA7, NPIPA8, NPIPB13, NPIPB2, NPIPB4, NPIPB5, NPM1, NPRL3, NPTN, NPY2R, NR2C2, NR2C2AP, NRG3, NRIP3, NRN1, NSD3, NSG1, NSUN6, NTSR2, NUDT11, NUDT13, NUDT14, NUDT15, NUDT17, NUDT2, NUDT21, NUDT3, NUDT5, NUFIP2, NUMB, NUP210, NUP214, NUP35, NUP62, NUS1, NUTM1, NUTM2B, NUTM2F, NXPH2, NYNRIN, OAZ3, OBI1, OCLN, ODR4, OGFOD3, OGG1, OLA1, OLIG1, OPA1, OPCML, OR6V1, ORAI2, ORC2, OSBP2, OSBPL1A, OSBPL9, OSCAR, OSER1, OSGEPL1, OSGIN2, OSTF1, OTUD6B, OVOL3, OXER1, OXR1, P2RY12, P2RY14, PABPC4L, PACS1, PACS2, PAIP2, PAK2, PALLD, PALM3, PAPOLB, PARL, PARP14, PATE3, PAXBP1, PBOV1, PCBP2, PCDH12, PCDH18, PCDHA11, PCDHA12, PCDHA13, PCDHA2, PCDHGA10, PCDHGA4, PCDHGA8, PCDHGA9, PCDHGC4, PCDHGC5, PCF11, PCGF3, PCGF5, PCGF6, PCID2, PCLO, PCMT1, PCNA, PCNX3, PCP4L1, PCYT2, PDCD11, PDCD6, PDE12, PDE4B, PDE4DIP, PDE6D, PDIA3, PDIA6, PDK1, PDLIM7, PEG10, PEG3, PEX11B, PEX13, PEX19, PEX26, PEX5, PFDN5, PGA4, PGAM1, PGAP3, PGK1, PGP, PGRMC2, PHACTR4, PHAX, PHB2, PHC3, PHF21A, PHF3, PHF6, PHF8, PHIP, PHLDB3, PHYKPL, PI4KB, PIANP, PIAS3, PIDD1, PIGG, PIK3R4, PIK3R5, PIM3, PINK1, PIP4P2, PISD, PJA1, PJA2, PJVK, PKD1L2, PKIB, PKNOX2, PLA2R1, PLAG1, PLAGL2, PLCXD1, PLEC, PLEKHA6, PLEKHB2, PLEKHF2, PLEKHG7, PLEKHM3, PLGLB1, PLIN2, PLIN5, PLN, PLOD2, PLPPR1, PLRG1, PLSCR3, PM20D2, PMM2, PMP2, PNPT1, PNRC2, POC5, POGK, POGLUT3, POGZ, POLD4, POLE3, POLG2, POLL, POLM, POLR2G, POLR2K, POM121, POU2AF3, POU2F1, POU5F1B, POU5F2, PPCDC, PPCS, PPFIA1, PPFIA3, PPFIA4, PPHLN1, PPIA, PPID, PPIL6, PPIP5K1, PPIP5K2, PPM1B, PPM1E, PPM1J, PPP1CA, PPP1R16A, PPP1R18, PPP1R2, PPP1R3E, PPP2R2B, PPP2R3B, PPP3R1, PPP4R1, PPP4R2, PPRC1, PPT1, PRC1, PRDM2, PRDX1, PRDX3, PREB, PRELID1, PRELID2, PRIMPOL, PRKAA1, PRKD3, PRKDC, PRKX, PRMT2, PRMT7, PRNP, PROB1, PROSER1, PRPF18, PRPF3, PRPF38B, PRPF39, PRPF4, PRPS1, PRR12, PRR13, PRR16, PRR3, PRRC2A, PRRT1, PRRT4, PRSS51, PSAPL1, PSENEN, PSG3, PSG4, PSMA6, PSMB10, PSMB4, PSMB6, PSMB7, PSMC2, PSMC3, PSMD10, PSMD14, PSMD2, PSMG3, PTBP2, PTCHD4, PTDSS1, PTEN, PTMA, PTMS, PTP4A3, PTPA, PTPN12, PTPN13, PTPN7, PTPRM, PTTG1IP, PURA, PUSL1, PVRIG, PWP2, PWWP3B, PXDC1, PXYLP1, QRFP, R3HCC1L, RAB11FIP4, RAB15, RAB24, RAB33A, RAB39B, RAB3B, RAB40C, RAB43, RAB9B, RABEPK, RABGAP1L, RABL2A, RACK1, RAD54L2, RAD9A, RADIL, RAI1, RALGAPA1, RALGAPB, RALGDS, RAN, RANBP10, RANBP2, RANBP6, RAP2B, RARS2, RASEF, RASGRP3, RAVER1, RAVER2, RBFOX3, RBKS, RBM10, RBM4B, RBPMS, RCAN1, RCAN2, RCCD1, RCE1, RDH16, RDX, RECK, REEP3, REEP5, RELA, RELN, RESF1, REV1, RFC4, RFESD, RFX1, RFX7, RGL2, RGL4, RGMA, RGS10, RHOBTB3, RHOG, RIC3, RIC8A, RICTOR, RIMKLA, RIMOC1, RIN1, RING1, RLF, RLIG1, RNASE10, RNF123, RNF133, RNF139, RNF148, RNF149, RNF166, RNF168, RNF187, RNF20, RNF213, RNF214, RNF217, RNF222, RNF26, RNF41, RNF44, RNF5, RNPC3, RPAIN, RPAP2, RPE, RPF2, RPGR, RPL10A, RPL11, RPL13, RPL13A, RPL17, RPL22, RPL23, RPL27, RPL29, RPL30, RPL35, RPL35A, RPL36, RPL36A, RPL37A, RPL38, RPL39, RPL39L, RPL4, RPL41, RPL5, RPL7, RPL8, RPL9, RPP14, RPP25, RPRD2, RPS10, RPS11, RPS12, RPS14, RPS21, RPS23, RPS26, RPS27A, RPS27L, RPS3, RPS3A, RPS4X, RPS6, RPS8, RPTOR, RRAGA, RRM1, RRS1, RSL24D1, RSPH9, RTCA, RTEL1, RTN4, RTTN, RUFY2, RUVBL1, RYK, RYR1, RYR2, RYR3, S100A11, S100A8, S100PBP, SAC3D1, SACM1L, SAMD4B, SAMD8, SAMD9L, SANBR, SARAF, SATB1, SBDS, SBNO1, SCAF1, SCAF11, SCAF4, SCAI, SCAMP4, SCAMP5, SCAND1, SCAP, SCCPDH, SCFD2, SCN11A, SCN2B, SCN3B, SCN4B, SCN8A, SCP2, SCRIB, SCRN1, SCUBE3, SDC3, SDE2, SDHAF1, SDHB, SDHD, SEC11A, SEC14L1, SEC31A, SECISBP2, SELENOF, SELENOI, SELENOP, SELENOS, SELENOT, SELENOW, SEMA4A, SEMA4B, SEMA4C, SEMA6C, SENP3, SEPTIN9, SERBP1, SESTD1, SETBP1, SETD1A, SETD1B, SETD2, SETD3, SETD4, SETD5, SETDB1, SEZ6L2, SF1, SF3B1, SF3B6, SFI1, SFT2D2, SGMS1, SGTB, SH2B3, SH3BGR, SH3BP5L, SH3GL3, SH3RF2, SH3RF3, SHANK3, SHC2, SHISA4, SHISA7, SHISA9, SHMT1, SHOC1, SHPRH, SIDT2, SIK3, SIMC1, SIN3A, SIN3B, SIRPA, SIRPB2, SKA2, SKIC2, SKIC3, SLC12A9, SLC16A13, SLC16A4, SLC22A14, SLC22A25, SLC25A22, SLC25A32, SLC25A36, SLC25A4, SLC25A41, SLC25A42, SLC25A44, SLC25A46, SLC26A5, SLC30A4, SLC30A6, SLC31A1, SLC33A2, SLC34A2, SLC35A4, SLC35A5, SLC35B2, SLC35D2, SLC35F1, SLC39A5, SLC39A6, SLC41A3, SLC47A2, SLC48A1, SLC4A1AP, SLC4A5, SLC50A1, SLC52A2, SLC60A2, SLC71A2, SLC7A7, SLC8A1, SLC9A4, SLFNL1, SLIRP, SLITRK2, SLITRK4, SLX4, SMAD2, SMAD3, SMAD4, SMARCA4, SMARCA5, SMARCAD1, SMARCAL1, SMC5, SMG1, SMIM11, SMIM18, SMIM26, SMIM45, SMIM5, SMIM8, SMKR1, SMS, SMU1, SMYD4, SNAI1, SNAPC3, SNAPC4, SNCG, SNED1, SNORC, SNRK, SNRNP25, SNRPD1, SNRPE, SNRPF, SNX17, SNX20, SNX6, SOCS4, SOCS5, SON, SOSTDC1, SOWAHA, SOX12, SP2, SPARCL1, SPATA1, SPATA2L, SPATA31C1, SPATA31F1, SPATA31G1, SPATC1, SPC25, SPDYE3, SPICE1, SPIDR, SPIN3, SPINK9, SPNS2, SPOCK3, SPOPL, SPRYD3, SPTBN4, SPTY2D1, SRA1, SREBF2, SREK1, SRGAP3, SRP14, SRP72, SRP9, SRPRB, SRR, SRRM1, SRRM2, SRRM3, SRRM4, SRSF10, SRXN1, SSB, SSC5D, SSH2, SSH3, SSR4, SSU72, ST3GAL2, ST6GALNAC3, ST8SIA3, STARD3, STARD9, STAT2, STIMATE-MUSTN1, STK11IP, STK36, STMN3, STMP1, STOML2, STOX2, STRBP, STRC, STT3B, STX12, STX6, STX8, STXBP5, STYX, STYXL2, SUCLA2, SUCLG1, SUGT1, SULT1A3, SUPV3L1, SURF4, SUV39H2, SUZ12, SV2A, SVEP1, SYF2, SYNCRIP, SYNE1, SYNE3, SYNE4, SYNM, SYNPO2, SYT12, SYT3, SYVN1, SZT2, TAC4, TADA1, TAF1, TAF4B, TAF5, TAMALIN, TAMM41, TANGO2, TAPBP, TAPT1, TARBP2, TAS2R30, TAS2R4, TAS2R40, TAS2R50, TASOR, TAX1BP3, TBC1D10B, TBC1D10C, TBC1D2B, TBC1D8B, TBCD, TC2N, TCAF2, TCEANC, TCF7L1, TCN2, TCP10L, TCP11L2, TCTN2, TDRD6, TEAD1, TECPR2, TENM4, TERF2IP, TET2, TEX10, TEX30, TFAM, TGM2, THAP1, THAP11, THAP12, THAP5, THAP6, THAP9, THSD4, THUMPD2, TIAL1, TIAM2, TIGD2, TIGD5, TIMM17A, TIPE3, TIPRL, TIRAP, TJAP1, TKT, TKTL2, TLCD3B, TLK1, TM2D1, TM2D2, TM4SF1, TM9SF2, TMA7, TMC3, TMED10, TMED3, TMEM106B, TMEM11, TMEM121B, TMEM126B, TMEM130, TMEM143, TMEM145, TMEM150C, TMEM151A, TMEM158, TMEM161B, TMEM167B, TMEM170B, TMEM184A, TMEM184C, TMEM192, TMEM198, TMEM212, TMEM229B, TMEM234, TMEM238L, TMEM263, TMEM268, TMEM273, TMEM35A, TMEM45A, TMEM63A, TMEM64, TMEM8B, TMEM92, TMEM9B, TMPRSS12, TMPRSS9, TMSB15B, TMX2, TMX4, TNFRSF10D, TNFRSF25, TNFSF12, TNFSF13, TNIP2, TNRC18, TNXB, TOB2, TOMM40L, TOMM7, TOMM70, TOPBP1, TOPORS, TP53I11, TPCN1, TPGS1, TPH2, TPI1, TPK1, TPMT, TPRG1L, TRA2A, TRANK1, TRAPPC12, TRAPPC14, TRAPPC9, TRIAP1, TRIM11, TRIM16, TRIM22, TRIM23, TRIM27, TRIM33, TRIM37, TRIM4, TRIM44, TRIM46, TRIM66, TRIM8, TRMT112, TRMT1L, TRMT44, TRPC1, TRPM4, TRUB1, TSEN2, TSHR, TSHZ1, TSHZ2, TSLIG1, TSLIG3B, TSN, TSPAN13, TSPAN3, TSPYL1, TSR2, TSSC4, TTC21A, TTC23L, TTC34, TTC8, TTC9B, TTLL4, TUBA1B, TUBA8, TUBB, TUBB3, TUBGCP3, TUG1, TUSC2, TVP23A, TWSG1, TXLNB, TXN, TXNDC11, TXNDC15, TXNL4A, TYW1, U2AF1, U2SURP, UBAP1L, UBAP2, UBB, UBE2B, UBE2G2, UBE2H, UBE2V1, UBE2V2, UBL3, UBL5, UBN2, UBOX5, UBR4, UBTD1, UBXN1, UBXN11, UBXN4, UCP2, UCP3, UGP2, UHMK1, ULK1, ULK4, UNC119B, UNC13B, UNC5D, UNC80, UPF2, UPF3B, UQCR10, UQCRFS1, UQCRH, UQCRHL, UQCRQ, UROD, USP1, USP17L17, USP38, USP49, USP8, UTP14A, UTP23, UTRN, UVRAG, VAMP5, VASH2, VASN, VAT1L, VBP1, VCF1, VDAC1, VDAC2, VIRMA, VIT, VMA21, VMAC, VPS13B, VPS13C, VPS37B, VPS4A, VPS53, VPS72, VPS8, VSIG10, VWC2, VWC2L, WASHC3, WBP1L, WDPCP, WDR19, WDR24, WDR41, WDR5, WDR73, WDR82, WDR89, WDR93, WDTC1, WEE1, WNK2, WNT7B, WRN, WSB2, WSCD1, WWP2, XKR4, XKR6, XPA, XPOT, XRCC6, XRN1, YIF1B, YIPF5, YLPM1, YOD1, YWHAQ, YWHAZ, YY2, ZACN, ZBED11, ZBED5, ZBED8, ZBTB10, ZBTB12, ZBTB2, ZBTB26, ZBTB35, ZBTB38, ZBTB39, ZBTB4, ZBTB41, ZBTB42, ZBTB5, ZBTB6, ZBTB7A, ZC3H11D, ZC3H18, ZCCHC12, ZCCHC4, ZDBF2, ZDHHC13, ZDHHC16, ZDHHC18, ZDHHC20, ZDHHC21, ZEB2, ZFAND3, ZFAND4, ZFC3H1, ZFHX2, ZFP2, ZFP82, ZFPM2, ZFYVE27, ZFYVE9, ZIC4, ZIC5, ZKSCAN3, ZKSCAN5, ZKSCAN7, ZMAT2, ZMIZ2, ZMYM6, ZNF107, ZNF12, ZNF134, ZNF138, ZNF146, ZNF148, ZNF154, ZNF160, ZNF182, ZNF185, ZNF189, ZNF197, ZNF20, ZNF217, ZNF219, ZNF223, ZNF224, ZNF239, ZNF24, ZNF248, ZNF25, ZNF251, ZNF254, ZNF266, ZNF283, ZNF292, ZNF296, ZNF316, ZNF318, ZNF32, ZNF322, ZNF333, ZNF334, ZNF335, ZNF33A, ZNF33B, ZNF347, ZNF354C, ZNF358, ZNF362, ZNF366, ZNF384, ZNF385B, ZNF385D, ZNF397, ZNF404, ZNF407, ZNF41, ZNF417, ZNF418, ZNF420, ZNF43, ZNF432, ZNF44, ZNF442, ZNF449, ZNF45, ZNF454, ZNF460, ZNF461, ZNF469, ZNF480, ZNF485, ZNF487, ZNF491, ZNF493, ZNF503, ZNF507, ZNF512B, ZNF518A, ZNF519, ZNF521, ZNF540, ZNF543, ZNF546, ZNF548, ZNF551, ZNF552, ZNF555, ZNF566, ZNF575, ZNF577, ZNF585B, ZNF587B, ZNF592, ZNF594, ZNF600, ZNF605, ZNF611, ZNF621, ZNF623, ZNF630, ZNF649, ZNF654, ZNF655, ZNF66, ZNF660, ZNF667, ZNF675, ZNF680, ZNF681, ZNF682, ZNF69, ZNF692, ZNF7, ZNF70, ZNF703, ZNF708, ZNF71, ZNF721, ZNF726, ZNF75D, ZNF763, ZNF766, ZNF770, ZNF772, ZNF777, ZNF778, ZNF780A, ZNF782, ZNF783, ZNF789, ZNF791, ZNF792, ZNF793, ZNF805, ZNF808, ZNF814, ZNF830, ZNF836, ZNF843, ZNF846, ZNF852, ZNF875, ZNF879, ZNF880, ZNF892, ZNF91, ZNF93, ZNF98, ZNG1C, ZNRD2, ZNRF3, ZRSR2, ZSCAN1, ZSCAN12, ZSCAN22, ZSCAN26, ZSCAN30, ZSCAN32, ZSWIM1, ZYG11B, ZYX
Column: 13104_2018_3594_MOESM2_ESM.xlsx-OutASD1C-Unnamed_65
Caption: This data is part of a large RNA-Seq repository on post-mortem human brain tissue (**3**)  Additional file 2. The constructed networks from the Parikshak et al. dataset [19]

Paper: PMC6050725 (part 1 of 8)
